Paper: PMC6345724
Gene lists read by software from the paper's tables and supplementary files (Rummagene). Names were converted to human gene symbols, whatever the organism studied; row order is not kept.

Column: Table_1.DOCX-3-3mer
Caption: or drugs. All of the TF-DNA interaction crystal structure complexes are listed in Table **S1**  Click here for additional data file
Genes (18): GLYAT, SFXN1, GCG, ITGA2B, FBN2, PCYT1A, GGT1, QPCT, UGT8, GLS, CGA, GCA, GAA, GGCT, GUCY2C, CAT, FLVCR2, TSHZ1
